Paper: PMC8477535 (part 5 of 25)
Gene lists read by software from the paper's tables and supplementary files (Rummagene). Names were converted to human gene symbols, whatever the organism studied; row order is not kept.

Column: 12943_2021_1419_MOESM21_ESM.xlsx-Cytotoxic_T_cells_NONLES_vs_HC-Unnamed_0
Caption: and a substantial reduction in overall T-cell counts, we were surprised to still find **20**  Additional file 21: Table S20
Genes (202): ACTB, AHNAK, ANKRD12, ANKRD28, ANXA1, APPL1, ARHGAP15, ARL5A, ATP1A1, ATP5F1D, BBX, BRD2, BTG2, CCDC85B, CCL4, CCL4L2, CCL5, CCND3, CCNL1, CCSER2, CD40LG, CD52, CD55, CD74, CD8A, CDC42EP3, CHCHD10, CITED2, CLTB, CLU, CMTM7, COTL1, COX7C, CPQ, CRTAP, CSF2, CSRNP1, CYBA, DDX3X, DHX36, DIPK2A, DMKN, DNAJB9, DSP, DUSP2, EIF4A3, EIF4B, EIF5, FABP5, FDX1, FOS, FOSB, FTH1, FXYD1, FXYD2, FXYD7, GATA3, GLIPR1, GNAS, GPR183, GRAP2, GZMA, GZMB, GZMH, GZMK, HLA-C, HLA-DQA1, HLA-DRA, HMGN1, HNRNPAB, HSP90B1, HSPA8, IFI27, IFITM2, IFNG, IKZF1, IL10RA, IL6ST, IL7R, INPP4B, INSIG1, ITGB1, ITM2B, JAK1, JUNB, KCNA3, KLF2, KLF3, KLF6, KRT10, KRTDAP, KTN1, LAMP1, LPAR6, LRRFIP1, MARCKSL1, MBP, MCL1, MCUB, METTL9, MLEC, MT-ATP8, MT-CYB, MT-ND1, MT-ND2, MT-ND3, MT-ND4, MT-ND4L, MT-ND5, MT2A, NCOR1, NDFIP1, NFKBIA, NIBAN1, NKG7, NR3C1, NR4A1, NR4A2, NSD3, ODC1, P4HB, PCSK1N, PDIA3, PHF1, PHLDA2, PITHD1, PNPLA2, PNRC1, POLR2L, PPP3CA, PRNP, PRRC2C, PSIP1, PSME2, PTGDR2, PTGER4, RALGAPA1, RBL2, RBM17, RCAN3, RCBTB2, RCN2, RCSD1, RGCC, RNF11, RPL13A, RPL21, RPL23, RPL27, RPL27A, RPL31, RPL34, RPL35, RPL36, RPL37, RPL37A, RPL38, RPLP2, RPS17, RPS2, RPS20, RPS21, RPS26, RPS27, RPS28, RPS29, RPS4Y1, SCML4, SDF4, SEC62, SELENOK, SERINC3, SERP1, SESN1, SF1, SFN, SH3BGRL3, SLBP, SLC2A3, SLC38A1, SLC4A7, SMCHD1, SOCS1, SORL1, SPINK2, SQSTM1, STING1, SUMO2, SUN2, THEM4, TLE5, TMSB4X, TMX4, TNF, TNKS2, TOMM7, TTC33, UBL3, XBP1, YBX1, ZC3HAV1, ZFP36L2

Column: 12943_2021_1419_MOESM21_ESM.xlsx-Treg_NONLES_vs_HC-Unnamed_0
Caption: and a substantial reduction in overall T-cell counts, we were surprised to still find **20**  Additional file 21: Table S20
Genes (11): COTL1, CYBA, DUSP2, FTL, MT-ND1, MT-ND2, ODC1, RAC1, RGCC, RPS26, RPS4Y1

Column: 12943_2021_1419_MOESM21_ESM.xlsx-NK_NONLES_v_HC-Unnamed_0
Caption: and a substantial reduction in overall T-cell counts, we were surprised to still find **20**  Additional file 21: Table S20
Genes (77): ATP5F1D, BTG1, CAPN2, CCDC85B, CD3E, CD3G, CDC42EP3, CEP78, COXFA4, CYBA, DUSP2, EEF1A1, EFHD2, ELAVL1, FDX1, FTH1, GNB2, GOLPH3, HMGN1, HNRNPAB, IFI27, IFI44L, ITM2B, JAK1, KHDRBS1, KLF2, KLF3, KLRC3, KRT1, KRT10, KRTDAP, LAMP1, LGALS7B, LPCAT1, LYN, MAP1LC3B, MARCKSL1, MATK, MBP, MCL1, MCUB, MT-ATP8, MT-ND2, MT-ND3, MT-ND4L, NR4A2, PABPC1, PDIA3, PFN1, PGAM1, PNRC1, PPM1M, PPP3CC, PRELID1, PRKCH, PTPRA, PTPRC, RAB5IF, RAC1, RCN2, RCSD1, RGCC, RNF11, RPL21, RPL27A, RPL37A, RPS2, RPS20, RPS27, SRSF2, STK17A, TGFBR2, TRIR, XBP1, YBX1, ZEB2, ZFP36L2

Column: 12943_2021_1419_MOESM20_ESM.xlsx-T_cell_clustermarker-Gene
Caption: in nonlesional MF, with almost absence in healthy control skin (Fig. 8 A-C, Table S**19**)  Additional file 20: Table S19
Genes (61): ANXA1, ATF5, CCL3, CCL4, CCL4L2, CCL5, CD40LG, CD69, CD8A, CD8B, CELF2, CENPF, CSF2, CTLA4, CTSL, CTSW, CXCL13, CXCR4, DUSP1, DUT, FCER1G, FOS, FOXP3, GBP5, GNLY, GZMA, GZMB, GZMH, GZMK, H2AZ1, H4C3, HACD1, HMGB2, HSPA1B, IFNG, IGFL2, IL13, IL2RA, IL7R, JUN, JUNB, KLRD1, KRT14, MT1G, MT1H, MT1X, MT2A, NKG7, SLC2A3, STMN1, TIGIT, TNFRSF18, TNFRSF4, TOP2A, TUBA1B, TUBB, TYROBP, UBE2C, XCL1, XCL2, ZFP36L2

Column: 12943_2021_1419_MOESM20_ESM.xlsx-DEG_Mal_Les_vs_Nonles-Unnamed_0
Caption: in nonlesional MF, with almost absence in healthy control skin (Fig. 8 A-C, Table S**19**)  Additional file 20: Table S19
Genes (904): A1BG, ABHD14B, ABRACL, ACAP1, ACP1, ACTB, ACTN4, ADAM19, ADAM8, ADGRE5, ADH5, ADI1, AEBP1, AHNAK, AHR, AICDA, AKAP13, AKR1A1, AKR1B1, AKR1C3, ALDOA, ALOX5AP, AMD1, ANAPC11, ANAPC16, ANKRD10, ANKRD12, ANKRD28, ANKRD37, ANP32A, ANP32B, ANP32E, ANXA1, AP1M1, AP2S1, APBB1IP, APEX1, AREG, ARGLU1, ARL4C, ARL4D, ARL5B, ARPC1B, ARPC5, ASF1B, ATF5, ATP1A1, ATP1B1, ATP2B1, ATP2B4, ATP5F1B, ATP5F1C, ATP5F1D, ATP5IF1, ATP5MC1, ATP5MC3, ATP5MF, ATP5MG, ATP5MJ, ATP5PF, ATP6AP1, AURKAIP1, AUTS2, B3GNT2, BAG3, BANF1, BASP1, BCAP31, BCL6, BIRC3, BIRC5, BLOC1S1, BNIP3L, BORCS5, BRD2, BRK1, BSG, BTG1, BTG2, BUD31, CA5B, CALM3, CALR, CAMK1, CAMK1D, CAPN2, CARHSP1, CASP8, CASS4, CAST, CBR3, CBX5, CCDC107, CCDC167, CCDC25, CCDC85B, CCL20, CCL5, CCNH, CCR6, CCR7, CCT5, CCT6A, CCT8, CD247, CD248, CD4, CD40LG, CD44, CD48, CD5, CD52, CD53, CD55, CD69, CD7, CD74, CD79A, CD82, CD9, CD96, CD99, CDC123, CDCA4, CDCA7, CDK4, CDK6, CDKN1A, CDKN1B, CELF2, CEMIP2, CENPF, CENPK, CENPM, CENPU, CHCHD2, CHD2, CHRNA6, CHURC1, CIB1, CIRBP, CITED2, CKS1B, CLEC2B, CLK1, CLTA, CLU, CNBP, CNIH4, CNOT6L, CNOT7, COCH, CORO1A, CORO1B, COX16, COX5B, COX6A1, COX6B1, COX7A2, COX7C, COX8A, COXFA4, CPD, CPM, CRELD2, CREM, CRIP1, CRYBG1, CSF2, CSRNP1, CST7, CTHRC1, CTSA, CTSB, CTSH, CTSL, CTSW, CUEDC2, CXCL10, CXCL13, CXCR4, CXCR6, CYBA, CYP51A1, CYTIP, DAZAP2, DBNL, DCTPP1, DDIT4, DDT, DDX3X, DDX3Y, DECR1, DERL1, DGKA, DHFR, DLD, DMAC1, DNAJA1, DNAJB1, DNAJB6, DNAJB9, DNAJC8, DNMT1, DNPH1, DOK2, DPM2, DPP4, DRAP1, DUSP1, DUSP4, DUT, EAPP, ECH1, EEF1D, EEIG1, EGLN3, EIF1, EIF4A2, EIF4H, EIF5A, EIF6, ELF1, ELOB, EMD, EML4, ENO1, EPHX2, EPSTI1, ERH, ERN1, ETFA, ETS2, EWSR1, EZH2, EZR, FABP5, FAM107B, FAM32A, FAM50A, FASLG, FBLN7, FBXO32, FEN1, FGFR1, FGL2, FIBP, FKBP1A, FKBP3, FKBP5, FKBP8, FLNA, FLT3LG, FMC1, FNTA, FOS, FOSB, FOSL2, FOXP2, FTL, FUS, FXYD2, FXYD7, FYB1, G3BP2, GABARAPL1, GAPDH, GDI1, GDI2, GEM, GGCT, GIMAP4, GIMAP7, GINS2, GLA, GLG1, GLIPR1, GLUD1, GLUL, GMFG, GNB2, GNG5, GOT2, GPCPD1, GPI, GPX4, GRB2, GRK2, GSTP1, GTF2H5, GTSF1, GUK1, GZMB, GZMM, H1-0, H1-10, H1-2, H1-3, H1-4, H2AZ1, H3-3A, H4C3, HACD1, HELLS, HERPUD2, HILPDA, HINT1, HLA-DRA, HLA-F, HMGB1, HMGB2, HMGB3, HMGN1, HMGN2, HMGN3, HNRNPA1, HNRNPA2B1, HNRNPA3, HNRNPC, HNRNPF, HNRNPK, HNRNPM, HNRNPR, HPGD, HPGDS, HSBP1, HSF1, HSP90B1, HSPA1A, HSPA5, HSPA8, HSPH1, HVCN1, ICOS, ID2, ID3, IDI1, IDS, IER2, IFI27L2, IFNGR1, IFRD1, IGFBP4, IGFL2, IKZF1, IKZF2, IKZF3, IL10RA, IL13, IL16, IL32, IL7R, IL9R, ILF2, INSIG1, IQGAP1, IQGAP2, ISG15, ISG20, ITGB1, ITGB2, ITK, ITM2B, ITM2C, ITPR1, IVNS1ABP, JAK1, JAK3, JAML, JAZF1, JMJD6, JPT1, JUNB, JUND, KCNA3, KCNN4, KDM5B, KDM6B, KDSR, KHDRBS1, KIF22, KIR3DL2, KLF6, KLHDC3, KLHL42, KLRB1, KMT2E, KRT10, KRT14, KRT7, KRT86, L1CAM, LAMA3, LAT, LDHB, LDLR, LEF1, LGALS1, LGALS3, LGALS9, LIMD2, LMBR1, LMNA, LMNB1, LMO4, LPAR6, LRIF1, LRRN3, LSM3, LSM5, LSM6, LSM7, LTB, MACROH2A1, MAD2L1, MAF, MAGOH, MAGT1, MAL, MAP1LC3B, MAP3K8, MATK, MBP, MCL1, MCM2, MCM3, MCM4, MCM5, MCM7, MDH1, MDH2, METTL9, MGST3, MICOS10, MID1IP1, MIF, MIIP, MKI67, MPLKIP, MRPL13, MRPL14, MRPL16, MRPL20, MRPL3, MRPL37, MRPL4, MRPL52, MRPL57, MRPS24, MRPS33, MRPS34, MSN, MT-ATP6, MT-ATP8, MT-CYB, MT-ND2, MT-ND6, MT1E, MT1F, MT1G, MT1H, MT1X, MT2A, MTSS1, MX1, MYADM, MYC, MYH9, MYO1F, NAP1L1, NASP, NBAS, NBPF15, NCF4, NCR3, NDFIP1, NDFIP2, NDUFA11, NDUFA12, NDUFA13, NDUFA2, NDUFA6, NDUFAB1, NDUFAF3, NDUFAF8, NDUFB1, NDUFB10, NDUFB3, NDUFB4, NDUFB6, NDUFS5, NDUFS6, NDUFS7, NFE2L2, NFKBIA, NHP2, NIBAN1, NICOL1, NINJ1, NINJ2, NKG7, NME1, NME3, NMI, NOB1, NOP10, NOP53, NPM1, NR4A1, NR4A2, NRROS, NSD3, NSMCE1, NTRK2, NUCB2, NUCKS1, NUDC, NUDT1, NUDT21, NUDT4, NUDT5, NUSAP1, NUTF2, OAZ1, OCIAD2, OSBPL3, OXA1L, PA2G4, PAG1, PAGE5, PAICS, PARK7, PARP8, PASK, PBX4, PBXIP1, PCLAF, PCNA, PCSK1N, PDAP1, PDCD4, PDCD5, PDE4B, PDE7A, PDIA3, PERP, PFDN5, PFKFB3, PGM2L1, PHB2, PHLDA1, PHPT1, PHTF2, PIK3IP1, PIK3R1, PIM1, PKM, PKMYT1, PLCG1, PLEC, PLEK, PLIN2, PLP2, PMAIP1, PNISR, PNN, PNRC2, POLD2, POLR2E, POLR2G, POLR2I, POMP, PPDPF, PPFIBP1, PPIA, PPP1CA, PPP1CC, PPP1R10, PPP1R15A, PPP3CA, PPP4C, PRDM1, PRDX1, PRDX2, PRELID1, PRKX, PRMT1, PRNP, PRPF19, PRPF6, PRRC2B, PSMA2, PSMA3, PSMA4, PSMA6, PSMB1, PSMB10, PSMB2, PSMB3, PSMB6, PSMB7, PSMB8, PSMB9, PSMC1, PSMC3, PSMD6, PSMD7, PSME2, PSMG2, PTGER4, PTGS2, PTHLH, PTMA, PTP4A1, PTP4A3, PTPN22, PTPN6, PTPN7, PTPRCAP, PTRHD1, PTTG1, PYCARD, PYHIN1, R3HCC1, RAB11B, RAB8A, RABAC1, RALGAPA1, RALY, RAN, RANBP1, RANBP2, RASGEF1B, RBBP4, RBMS1, RBPJ, RBX1, RCBTB2, RCN2, RCSD1, REL, RGCC, RGS1, RGS2, RHOH, RILPL2, RNASET2, RNF125, RNF139, RNF149, RNF19A, RNF213, RNPS1, RORA, RPA3, RPL10, RPL12, RPL14, RPL22, RPL23, RPL23A, RPL27A, RPL28, RPL3, RPL31, RPL35, RPLP0, RPLP2, RPS12, RPS15, RPS15A, RPS17, RPS23, RPS24, RPS25, RPS26, RPS27L, RPS29, RPS3, RPS4Y1, RPS5, RSBN1, RSL1D1, RTKN2, RTRAF, RUVBL2, S100A4, S100A6, S100A7, S100A8, S100A9, SAE1, SAMHD1, SAMSN1, SAT1, SCART1, SCCPDH, SCG2, SCML1, SCML4, SCPEP1, SDCBP, SDHC, SDHD, SEC11C, SEC61B, SEC61G, SELENOH, SELENOK, SELL, SELPLG, SEM1, SEPTIN1, SEPTIN6, SEPTIN7, SEPTIN9, SERF2, SERINC1, SERP1, SERTAD1, SESN3, SET, SF3A2, SF3B4, SF3B6, SFMBT2, SFN, SFPQ, SH3KBP1, SHMT2, SIRPG, SIVA1, SKP1, SLA, SLAMF1, SLC20A1, SLC2A3, SLC38A2, SLC41A1, SLC75A1, SLC7A5, SLF1, SLFN5, SLIRP, SMC4, SMCHD1, SMDT1, SMIM19, SMS, SNRNP25, SNRNP70, SNRPA, SNRPA1, SNRPC, SNRPD1, SNRPD3, SNRPE, SNRPF, SNRPG, SOCS3, SOD1, SORD, SOS1, SOX4, SPINT2, SPNS1, SPTY2D1, SRGN, SRP9, SRRM1, SRRT, SRSF10, SRSF3, SRSF5, SSBP1, SSR4, ST3GAL1, STAM, STARD3NL, STAT3, STK17B, STK4, STMN1, STMN3, STMP1, STOM, STOML2, SUB1, SUMO2, SUMO3, SUPT16H, SUPT4H1, SYAP1, SYNCRIP, SYNE2, SYTL3, TAF15, TAF3, TAGAP, TALDO1, TARS3, TBCC, TCEAL4, TCF7, TESC, TESPA1, TGIF1, THOC7, THRAP3, TIGIT, TIMM13, TIMM8B, TIMP1, TIPARP, TK1, TMBIM1, TMED5, TMEM14B, TMEM14C, TMEM243, TMEM258, TMPO, TMPRSS11E, TMSB4X, TMX1, TMX4, TNF, TNFAIP3, TNFAIP8, TNFRSF18, TNFRSF1B, TNFRSF25, TNFRSF4, TNFSF14, TNFSF9, TNS3, TOB1, TOB2, TOP2A, TOX, TPI1, TPM4, TPT1, TRABD2A, TRAF3IP3, TRAM1, TRAPPC1, TRMT112, TSC22D2, TSC22D3, TSEN34, TSEN54, TSPAN14, TSPYL2, TSTD1, TUBA1A, TUBA1B, TUBA4A, TUBB, TUBB2A, TUBB3, TUFM, TWIST1, TXN, TXNDC17, TXNIP, UBC, UBE2C, UBE2I, UBE2N, UBE2S, UBE2T, UBE2V2, UGP2, UQCR10, UQCR11, UQCRC1, UQCRC2, UQCRQ, URM1, VDAC1, VDAC3, VPS25, VPS37B, VRK1, WDR83OS, XBP1, XCL1, XCL2, YPEL5, YWHAZ, ZBTB1, ZC3H12A, ZC3HAV1, ZFAND5, ZFP36, ZFP36L1, ZFP36L2, ZNF331, ZNF593, ZNF706, ZNF800, ZWINT, ZYX

Column: 12943_2021_1419_MOESM20_ESM.xlsx-DEG_Th_Les_vs_Nonles-Unnamed_0
Caption: in nonlesional MF, with almost absence in healthy control skin (Fig. 8 A-C, Table S**19**)  Additional file 20: Table S19
Genes (133): AHNAK, AHR, ANKRD37, ANXA1, AP1S2, AREG, ATF3, ATP1B1, ATP5F1D, BTG1, BTG3, CALM1, CAPN2, CAST, CCR6, CCR7, CDC42EP3, CDKN1A, CMTM7, CSRNP1, CXCL13, CXCR6, DNAJA1, DUSP2, EEF2, EMD, FCMR, FOSB, FOSL2, FRMD4B, FTH1, GIMAP4, GIMAP7, GLUD1, GNB2, GRB2, GUK1, H3-3B, HAPLN3, HLA-F, HSP90AB1, IL16, IL32, ITM2B, JAK1, JUNB, KDSR, KLF6, KRT10, KRT15, KRT16, KRT6A, LDHB, LGALS1, LGALS3, LIMD2, LMNA, LRRFIP1, LTB, MAF1, MAP1LC3B, MAT2B, METTL9, NDFIP1, NFKBIA, NFKBIZ, NICOL1, PABPC1, PASK, PFN1, PHF1, PHLDA1, PIM3, PPP1R15A, PRELID1, PTP4A1, REEP3, RGCC, RNF149, RPL17, RPL23A, RPL26, RPL27, RPL27A, RPL30, RPL31, RPL32, RPL36, RPL36A, RPL39, RPLP1, RPLP2, RPS12, RPS13, RPS15, RPS15A, RPS16, RPS18, RPS19, RPS2, RPS20, RPS23, RPS24, RPS25, S100A10, S100A4, S100A6, S100A8, S100A9, S1PR1, SAMSN1, SELL, SEPTIN11, SERP1, SLBP, SLC25A6, SMDT1, SQSTM1, TCF7, TENT5C, TESPA1, TNFAIP3, TOB1, TOMM7, TRAF3IP3, TUBB2A, UBA52, UBC, URM1, ZFP36, ZFP36L2, ZNF331, ZYX

Column: 12943_2021_1419_MOESM20_ESM.xlsx-DEG_Treg_Les_vs_Nonles-Unnamed_0
Caption: in nonlesional MF, with almost absence in healthy control skin (Fig. 8 A-C, Table S**19**)  Additional file 20: Table S19
Genes (172): ABI2, ACAP2, AHNAK, AHR, ANP32B, ANXA1, ANXA11, AP1S2, ARF5, ARL5A, ATF3, ATP1B3, ATP2B1, ATP5F1D, ATP6V0C, B3GNT2, BTG3, CAPN2, CAST, CCDC85B, CCR10, CCR6, CCR7, CLTB, CMTM7, COTL1, CSRNP1, CTLA4, CTSC, CYBA, CYC1, DDX3X, DNAJA1, DPP7, DUSP4, EEF1A1, FAM174C, FCMR, FGL2, FOS, FOSB, FOXN3, FTH1, GADD45GIP1, GIMAP4, GIMAP7, GLUD1, GMFG, GNB2, GNLY, GRB2, GRINA, HLA-F, HSF1, HSP90AA1, HSPH1, IL2RA, IL6ST, INSIG1, IQGAP1, ITGB2, ITM2B, JAK1, JUNB, KDSR, KLF6, KRT10, KRT16, KRT6A, LAPTM5, LAYN, LDHB, LDLR, LGALS1, LITAF, LMNA, LRRFIP1, LRRFIP2, LTB, MAP1LC3B, MT-ATP8, MT-CYB, MT-ND6, MTCH1, MYADM, MYH9, NAMPT, NCOR1, NDFIP1, NFE2L2, NFKBIA, NFKBIZ, NICOL1, NR4A1, NR4A2, P4HB, PDIA3, PFN1, PHLDA1, PHTF2, PIM3, PLAAT4, PLCG1, PLEC, PPM1G, PPP6R2, PRELID1, PRRC2B, PTGER4, PTP4A1, RAB11FIP1, REL, RELB, RGCC, RNF145, RNF149, RNF213, RPL13, RPL17, RPL18A, RPL23A, RPL27, RPL27A, RPL32, RPLP1, RPLP2, RPS12, RPS13, RPS14, RPS15A, RPS16, RPS18, RPS19, RPS23, RPS25, RPS26, RPS6, RPS8, RPS9, S100A4, S100A6, S100A8, S100A9, SAMSN1, SERP1, SGMS1, SLC2A3, SLC4A7, SMCHD1, SMDT1, SRSF5, TENT5C, TIMP1, TMEM160, TNFAIP3, TNFRSF18, TNFRSF1B, TOX, TPM4, TSC22D1, TSC22D3, TUBB2A, TYMP, UBA52, UBC, VIM, VOPP1, ZDHHC24, ZFAND5, ZFP36, ZNF331, ZYX

Column: 12943_2021_1419_MOESM20_ESM.xlsx-DEG_Tc_Les_vs_Nonles-Unnamed_0
Caption: in nonlesional MF, with almost absence in healthy control skin (Fig. 8 A-C, Table S**19**)  Additional file 20: Table S19
Genes (250): ACAP2, AHNAK, AHR, AKIRIN1, ALOX5AP, ANKRD10, ANP32B, ANXA1, ANXA11, ANXA2, AREG, ARF6, ARMH1, ATF3, ATP2B1, ATP5F1B, ATP5F1D, ATP6V0C, BEX3, BTG1, C12orf75, CALM1, CALR, CAST, CAT, CAV1, CCDC85B, CCL4, CCL4L2, CCL5, CCR7, CD200, CD27, CD47, CD69, CD7, CD74, CD82, CDC42EP3, CDKN1A, CIRBP, CKS2, CLU, CMC1, COTL1, CREM, CRIP1, CRIP2, CSRNP1, CTLA4, CXCL13, CXCL14, CXCR4, DCN, DMKN, DNAJA1, DNPH1, DUSP1, DUSP2, DYNLL1, EEF1A1, EEF1G, EEF2, EHD4, EIF3D, EIF3H, EIF3L, ELAPOR1, EMD, EMP3, ENTPD1, EPHX2, EVL, EWSR1, EZR, FCMR, FKBP1A, FOS, FOSB, FRMD4B, FTH1, FUS, FXYD6, GABARAPL1, GBP2, GEM, GIMAP5, GLUD1, GNB2, GNG2, GUK1, GZMA, GZMH, H1-3, H2AZ2, H3-3B, HBS1L, HIPK2, HLA-A, HLA-DMA, HLA-F, HNRNPA1, IER3, IFITM1, IFITM2, IGFLR1, IL32, INSIG1, IRAG2, ITM2B, JAK1, JUNB, JUND, KDELR2, KDSR, KLF6, KRT10, KRT15, KRT16, KRT6A, KRTDAP, LDHB, LGALS1, LGALS3, LHFPL6, LIMD2, LMNA, LRRFIP1, LYST, MAP1LC3B, MATK, MBP, MCL1, MCM5, MS4A6A, MTCH1, MYADM, MYL12A, MYL6, NAMPT, NFATC2, NFE2L2, NFKBIA, NIBAN1, NICOL1, NPM1, NR4A3, NUCB2, PABPC1, PARK7, PASK, PCED1B, PDE4B, PEBP1, PFN1, PHLDA1, PIM3, PON2, PRDM1, PRELID1, PTMS, PTP4A1, RAC1, RALGAPA1, RGCC, RHBDD2, RIPOR2, RNF149, RPL13A, RPL27, RPL27A, RPL4, RPLP1, RPLP2, RPS10, RPS13, RPS16, RPS18, RPS2, RPS20, RPS23, RPS25, S100A10, S100A11, S100A4, S100A6, S100A8, S100A9, SAMSN1, SCAND1, SDCBP, SDF4, SELENOH, SELL, SERP1, SF3B5, SFXN1, SH3BGRL3, SLC25A3, SLC25A6, SLC2A3, SLF1, SMCHD1, SOCS1, SOD1, SPN, SRP9, SRSF5, STK17A, STOM, TAGAP, TAGLN2, TAPBP, TENT5C, TESPA1, TGFBR2, THRAP3, TIPARP, TMC8, TMED9, TMEM165, TMEM256, TMX4, TNFRSF14, TNFRSF9, TNFSF14, TOB1, TOB2, TOX, TPM4, TRIR, TTC39C, TUBA1A, TUBB2A, TUBB4B, TXNIP, UBE2B, VCAM1, VDAC1, VPS37B, XBP1, XCL1, XCL2, ZAP70, ZFAND5, ZFP36, ZFP36L2, ZNF331, ZNF428, ZYX

Column: 12943_2021_1419_MOESM20_ESM.xlsx-DEG_NK_Les_vs_Nonles-Unnamed_0
Caption: in nonlesional MF, with almost absence in healthy control skin (Fig. 8 A-C, Table S**19**)  Additional file 20: Table S19
Genes (157): AKR1C3, ALOX5AP, ANXA1, ARL4C, ARPC2, ATF3, ATP5F1D, B2M, C12orf75, CALM1, CAPN12, CCL3, CCL4, CCL4L2, CD2, CD44, CD52, CEMIP2, CIRBP, CLDND1, CMC1, CREM, CST7, CX3CR1, CXCR3, DAZAP2, DNAJA1, DYNLL1, EEF1A1, EEF1B2, EEF1G, EEF2, EIF3L, EMP3, FCGR3A, FCRL6, FGFBP2, FGL2, FXYD7, GNG2, GNPTAB, GZMA, GZMB, GZMH, GZMK, HNRNPA1, HOPX, IFI27, IFITM1, IFITM2, IGFBP7, IGFLR1, IL7R, INSIG1, IRF1, ISG15, ISG20, JAK1, JUNB, KIR2DL4, KLRC1, KLRD1, KRT10, KRT15, KRT16, KRT6A, KRTDAP, LGALS1, LTB, LYST, MT-ND4L, MYL12A, MYL6, NFATC2, NFE2L2, NKG7, NOP53, PABPC1, PFN1, PLAAT4, PLIN2, PNRC1, PRELID1, PRF1, RAMP1, RAP1GAP2, RGS10, RPL10A, RPL11, RPL13, RPL13A, RPL15, RPL17, RPL18, RPL18A, RPL21, RPL23, RPL23A, RPL26, RPL27, RPL27A, RPL29, RPL3, RPL30, RPL31, RPL32, RPL34, RPL36A, RPL37, RPL37A, RPL4, RPL7, RPL9, RPLP1, RPLP2, RPS12, RPS13, RPS14, RPS15A, RPS16, RPS18, RPS20, RPS21, RPS23, RPS24, RPS25, RPS27, RPS27A, RPS28, RPS29, RPS3, RPS4X, RPS6, RPS7, RPS9, S100A11, S100A4, S100A6, S100A7, S100A8, S100A9, S1PR5, SELENOK, SELL, SH3BGRL3, SPON2, SPTSSB, TIPARP, TLE5, TMSB10, TNFRSF1B, TPT1, TTC38, VPS37B, XCL1, XCL2, YES1

Column: 12943_2021_1419_MOESM20_ESM.xlsx-Summary-Lesional_vs_Nonlesional_MF; 12943_2021_1419_MOESM7_ESM.xlsx-Summary-Malignant_Clone; 12943_2021_1419_MOESM9_ESM.xlsx-Summary-Advanced-stage_MF_patch_vs_early-stage_MF_patch; 12943_2021_1419_MOESM4_ESM.xlsx-Summary-MF309; 12943_2021_1419_MOESM4_ESM.xlsx-Summary-MF311; and 1 more
Caption: in nonlesional MF, with almost absence in healthy control skin (Fig. 8 A-C, Table S**19**)  Additional file 20: Table S19
Genes (6): CD69, CXCR4, HSPA1A, IL7R, TXNIP, ZFP36

Column: 12943_2021_1419_MOESM10_ESM.xlsx-Clustermarker-Gene
Caption: 6 A, Table 1. T-cell subsets contained generally comparable cell counts in early-stage MF (**9**)  Additional file 10: Table S9
Genes (204): A2M, ACKR1, ACTA2, ADIRF, AKAP12, APOBEC3A, APOD, AQP1, ATF5, BATF, BCL2A1, BIRC3, C1QA, C1QB, C1QC, C1S, CALD1, CCDC80, CCL1, CCL13, CCL14, CCL17, CCL18, CCL19, CCL21, CCL22, CCL27, CCL3, CCL4, CCL4L2, CCL5, CCL8, CCR7, CD27, CD37, CD52, CD69, CD7, CD74, CD79A, CD83, CD8A, CD8B, CENPF, CFD, CFH, CLDN5, CLEC3B, COL17A1, COL1A1, COL1A2, COL3A1, COL6A1, COL6A2, COL6A3, CORO1A, COXFA4L3, CPVL, CRIP2, CSF2, CST7, CTLA4, CTSW, CXCL10, CXCL12, CXCL14, CXCL8, CXCL9, CXCR4, DCN, DCT, DMKN, DNAJB1, DST, ENG, F13A1, FABP4, FBLN1, FCER1A, FOXP3, FSCN1, FTL, FYB1, G0S2, GIMAP4, GNG11, GNLY, GSN, GZMA, GZMB, GZMK, H2AZ1, H4C3, HILPDA, HLA-DPA1, HLA-DPB1, HLA-DQA1, HLA-DQB1, HLA-DQB2, HLA-DRA, HLA-DRB1, HMGB2, ICOS, ID1, IFI6, IGFBP6, IGFBP7, IGFL2, IL1B, IL1RN, IL32, IL7R, IRF7, IRF8, ISG15, JCHAIN, KLRB1, KRT1, KRT10, KRT14, KRT15, KRT16, KRT17, KRT2, KRT5, KRT6A, KRTDAP, LAMP3, LAT, LGALS7B, LTB, LTF, LYVE1, LYZ, MAL, MFAP5, MGP, MLANA, MMP2, MMRN1, MS4A1, MX1, MYH11, MYL9, NHERF2, NKG7, NUSAP1, PASK, PECAM1, PLA2G2A, PLAC8, PLTP, PLVAP, PMEL, PODXL, POSTN, PPFIBP1, PRDX1, PRF1, PTGDS, PTHLH, PTPRC, PTTG1, RAMP2, RERGL, RGS5, RNASE1, RPS27, RPS29, S100A2, S100A7, S100A8, SARAF, SELE, SELENOP, SELL, SFN, SFRP2, SOD1, SPARC, SPARCL1, STMN1, TAGLN, TCL1A, TFF3, TFPI, TIGIT, TIMP1, TM4SF1, TNC, TNFRSF18, TNFRSF4, TOB1, TOP2A, TPM1, TPM2, TSC22D3, TUBA1B, TXN, TYRP1, UBE2C, VWF, XCL1, XCL2

Column: 12943_2021_1419_MOESM10_ESM.xlsx-C0_EC-1-Unnamed_0; 12943_2021_1419_MOESM10_ESM.xlsx-C0_EC-1-Gene
Caption: 6 A, Table 1. T-cell subsets contained generally comparable cell counts in early-stage MF (**9**)  Additional file 10: Table S9
Genes (479): ABCD4, ACTB, ACTG1, ADAMTS1, ADAMTS4, ADAMTS9, ADM5, AFG3L2, AGTRAP, AKR1A1, AKR1C1, AKR1C3, ANXA4, AP2M1, APOD, AQP1, AQP3, ARHGAP29, ARHGDIB, ARL4A, ARL6IP5, ASS1, ATF6B, ATP1B3, ATP5F1D, ATRAID, BAD, BAG1, BAG3, BCAP31, BCL3, BEX3, BRK1, BST2, BTN3A2, C11orf58, C14orf119, C7, CALCOCO2, CARD16, CAVIN2, CCL2, CCL23, CCL4, CCN1, CCND3, CCNDBP1, CCPG1, CD151, CD34, CD40, CD74, CD79B, CD99, CDV3, CFB, CFI, CH25H, CHMP5, CIMAP1B, CLDN15, CLDN5, CLEC14A, CLEC3B, CLIC4, CLTB, CLU, CNBP, COL15A1, COL4A1, COL4A2, COMT, CORO1B, COTL1, COX7A1, CRELD2, CRIP1, CRIP2, CRTAP, CRYL1, CSF3, CSRP1, CTNNAL1, CTSA, CTSC, CTSH, CTSS, CXCL11, CXCL9, CYB5A, CYB5R3, CYC1, CYSTM1, DAZAP2, DCTN2, DDOST, DDX21, DDX60L, DEPP1, DHRS7, DMKN, DNAJC4, DUSP2, DYNLRB1, EBPL, EDN1, EEF1A1, EEF1B2, EGLN3, EIF1, EIF2AK2, EIF3G, EIF4H, ELAVL1, EMP1, EMP2, ENPP2, EPHX1, EPSTI1, ERGIC3, ERP29, ERRFI1, ETS2, EVA1C, FAM107A, FAM110D, FAM13C, FAM167B, FAM174C, FAM50A, FAU, FBXO7, FCGRT, FDPS, FILIP1L, FIS1, FKBP1A, FKBP8, FLOT1, FRY, FTL, GABARAP, GALNT18, GBP1, GBP2, GBP4, GIMAP1, GIMAP4, GIMAP5, GIMAP7, GIMAP8, GMFG, GNB2, GNG11, GNLY, GNS, GPX3, GPX4, GRN, GSDMD, GSTK1, GSTO1, H1-0, H1-4, HAPLN3, HCST, HERC5, HERC6, HIF1A, HLA-A, HLA-C, HLA-DMA, HLA-DMB, HLA-DPA1, HLA-DPB1, HLA-DQA1, HLA-DQA2, HLA-DQB1, HLA-DRA, HLA-DRB1, HLA-DRB5, HLA-E, HLA-F, HNRNPAB, HNRNPDL, HOXB7, HSD17B11, HSP90AA1, HSP90AB1, HSPA2, HSPB8, ICA1, ICAM1, ICAM2, ID1, ID2, ID3, IER3, IFI27, IFI35, IFI44, IFI44L, IFI6, IFIT1, IFIT2, IFIT3, IFITM1, IFITM2, IFNGR2, IGBP1, IGFBP4, IL3RA, IL6, IMP3, INHBB, INSIG1, IRF1, IRF7, ISCU, ISG15, ISG20, ITGB4, ITM2B, JAK1, JAM2, JUND, KDELR2, KDM6B, KLF2, KLF3, KRAS, KRT10, KRT14, KRT16, KRT17, KRT5, KRT6A, KRTDAP, KTN1, KXD1, LAP3, LAPTM4A, LCP1, LEPROT, LGALS1, LGALS3, LGALS7, LGALS7B, LGALS9, LIMA1, LMCD1, LMO4, LPCAT4, LRP10, LRPAP1, LRRC1, LXN, LY6D, LY6E, MAGED2, MANSC1, MARCKSL1, MAT2B, MCUB, MDK, MEOX2, MGLL, MGP, MIDN, MIF, MORF4L1, MT-ATP6, MT-ND4, MT-ND4L, MT2A, MTCH1, MTUS1, MX1, MX2, MYL12A, MYLK, NAMPT, NAP1L1, NAPA, NCK1, NDUFAF8, NDUFB5, NFIA, NFKBIA, NGRN, NME1, NME2, NOP53, NOS3, NOSTRIN, NPC2, NPDC1, NR1D1, NR4A1, NR4A2, NRN1, NUCB1, OAS1, OAS2, OAS3, ODC1, OPTN, PARP14, PARP9, PCBP1, PCDH1, PDIA5, PDK4, PDLIM3, PEBP1, PECAM1, PEF1, PER1, PFN1, PIK3IP1, PIM3, PLA1A, PLAAT4, PLCB4, PLD3, PLSCR1, PLVAP, PPDPF, PPIC, PPM1G, PPP1CA, PPP1R14B, PRCP, PRDX5, PRELID1, PRR13, PRXL2A, PSAP, PSMB10, PSMB8, PSMB9, PSMD4, PSME1, PTMA, PTMS, PTPRE, RAB5IF, RAC1, RALY, RAMP3, RANBP1, RBM17, RBP5, RELB, RELL1, RHOA, RIGI, RNASE1, RNF167, RNH1, RPL17, RPL22L1, RPL26, RPL27, RPL34, RPL35, RPL36A, RPL39, RPL41, RPL7, RPLP1, RPLP2, RPS10, RPS13, RPS15A, RPS17, RPS27A, RPS4Y1, RPS8, RSAD2, S100A2, S100A4, S100A6, S100A8, S100A9, SAMD9L, SAMHD1, SARAF, SCARB1, SCP2, SDHC, SEC61G, SELE, SELENOM, SERPINB1, SERPINE1, SERPING1, SFN, SGK1, SH3BGRL, SH3BGRL2, SH3BGRL3, SHFL, SHISA5, SLAMF1, SLCO2A1, SLFN5, SNAP23, SNCG, SNRPE, SNX2, SOCS3, SOX18, SOX4, SP100, SP110, SPAG9, SPARCL1, SQSTM1, SRM, SRSF9, STAT1, SYNE2, TACC1, TAGLN2, TAMALIN, TBCB, TCN2, TFPI, TGFB1I1, TGM2, THBD, THY1, TIMMDC1, TIMP3, TMA7, TMBIM6, TMEM109, TMEM140, TMEM14C, TMEM205, TMEM219, TMEM273, TMEM35B, TMOD3, TMSB10, TMSB4X, TNFRSF12A, TNFRSF1A, TNFRSF1B, TNFSF10, TOMM40, TRIM22, TSC22D3, TSPAN4, TSPAN7, TUBA1A, TUBA1C, TWF2, TXN, TXNIP, UBC, UBD, UBE2L6, UBXN1, VAMP3, VAMP5, VAT1, VWF, WBP2, XAF1, YBX1, YBX3, YIPF3, YPEL5, YWHAH, ZFP36L2, ZFYVE21, ZYX

Column: 12943_2021_1419_MOESM10_ESM.xlsx-C1_TC-1-Unnamed_0; 12943_2021_1419_MOESM10_ESM.xlsx-C1_TC-1-Gene
Caption: 6 A, Table 1. T-cell subsets contained generally comparable cell counts in early-stage MF (**9**)  Additional file 10: Table S9
Genes (722): A1BG, ABRACL, ACAP2, ACTB, ACTN4, ADAM19, ADAM8, ADAR, ADGRE5, ADGRG1, AGO2, AHI1, AHNAK, AHR, AKAP11, AKNA, ALOX5AP, ANK3, ANKH, ANKRD28, ANP32A, ANP32B, ANXA1, ANXA11, ANXA5, ANXA6, AOPEP, APBB1IP, APLP2, APOL6, AQP3, ARF6, ARHGAP15, ARHGDIB, ARHGEF12, ARL4C, ARL6IP5, ARL6IP6, ARPC1B, ARPC3, ARRB2, ATF3, ATF5, ATL3, ATP1A1, ATP1B1, ATP5F1A, ATP5F1B, ATP5F1D, ATP5MC2, ATP5MK, ATP6V0C, ATP8B4, AUTS2, BATF, BHLHE40, BIN1, BIN2, BIRC3, BMP1, BRK1, BRWD1, BTF3, BUD23, C12orf57, C1orf162, C5orf24, CAB39, CALM1, CALM2, CALR, CAMK1, CAPG, CARD11, CARD19, CAST, CAVIN3, CCDC85B, CCL1, CCL20, CCL3, CCL4, CCL5, CCND2, CCND3, CCNH, CCR7, CCSER2, CCT2, CCT3, CCT5, CCT7, CD2, CD226, CD247, CD27, CD37, CD3E, CD40LG, CD47, CD48, CD6, CD63, CD7, CD70, CD82, CD8A, CD9, CD96, CDC42EP3, CDC50A, CDH17, CDK6, CEMIP2, CHCHD2, CHCHD3, CHST12, CKLF, CLEC2B, CLEC2D, CLIC1, CLSTN3, CLTB, CMC1, CMIP, CMPK1, CMTM3, CNBP, COA1, COMMD7, CORO1A, CORO1B, COX17, COX8A, COXFA4L3, CPD, CPNE3, CRIP1, CRIP2, CRTAM, CSF1, CSF2, CSRNP1, CST3, CSTB, CTNNA1, CTSW, CXCL14, CXCR4, CYC1, CYCS, CYSTM1, DAP3, DAZAP2, DDB2, DDX5, DECR1, DEK, DIAPH1, DMKN, DNAJA1, DNAJB1, DNAJC1, DOCK10, DOK2, DSP, DSTN, DUSP1, DUSP2, DUSP5, EEF1A1, EEF1B2, EEF1G, EEF2, EGLN3, EHD4, EIF2A, EIF3D, EIF3E, EIF3F, EIF3G, EIF3H, EIF3I, EIF3L, EIF3M, EIF4B, EIF4H, ELOVL5, EML4, EMP1, EMP3, ENTPD1, EPC1, ERP29, ETFB, ETS1, ETS2, EVI2B, EVL, EWSR1, EZR, F2R, FAAP20, FAM174C, FAM50A, FBXO32, FCER1G, FGFBP2, FIS1, FKBP5, FLT3LG, FMNL1, FNDC3B, FOS, FUNDC2, FUS, FXYD2, FYB1, G6PD, GABARAPL1, GADD45GIP1, GBP2, GBP5, GEM, GIMAP4, GIMAP7, GLIPR1, GLO1, GLUD1, GNA15, GNAI2, GNB1, GNB2, GNL3, GNLY, GOLGA8B, GOLIM4, GPR68, GPSM3, GRAMD1B, GRB2, GSTK1, GSTM1, GTSF1, GUK1, GYPC, GZMB, GZMH, GZMK, GZMM, H2AC25, H2AZ1, H2AZ2, HCLS1, HDDC2, HERPUD1, HIF1A, HIGD2A, HIPK2, HLA-B, HLA-DRB1, HMGN1, HNRNPA1, HNRNPC, HNRNPDL, HNRNPK, HOPX, HPGD, HSP90AA1, HSP90AB1, HSPA8, HSPD1, HTATSF1, ICOS, ID2, IER3, IER5, IFI27, IFI27L2, IFITM3, IFNG, IGBP1, IKZF1, IKZF3, IL13, IL16, IL26, IL27RA, IL2RA, IL32, IL7R, ILF2, IMPDH2, INHBA, ISG15, ISG20, ISOC2, ITGA1, ITGB2, ITM2A, ITM2B, ITM2C, ITPA, JAK1, JAML, JUN, JUND, KDELR2, KDM5B, KDSR, KIR2DL4, KIR3DL1, KLRB1, KLRC1, KLRD1, KPNA2, KRT1, KRT10, KRT14, KRT16, KRT17, KRT5, KRT6A, KRT7, KRT81, KRT86, KRTDAP, KTN1, KXD1, LAG3, LAIR2, LAMP1, LAT, LBH, LDHB, LDLRAD4, LEF1, LENG8, LGALS1, LGALS3, LGALS7, LGALS7B, LIMD2, LIME1, LITAF, LMNA, LNPEP, LPAR6, LRRFIP1, LRRFIP2, LSP1, LST1, LY6D, MAF, MAL, MAP1LC3B, MAP2K3, MAP3K8, MAP4K1, MAPRE2, MATK, MAX, MBP, MDFIC, MDH2, MED10, METTL9, MFHAS1, MGST3, MICAL2, MIER1, MLLT6, MNAT1, MRPL52, MSN, MT-ATP6, MT-ND1, MT-ND2, MT-ND3, MT-ND4, MT-ND4L, MT-ND6, MT1E, MTCH1, MTDH, MTSS1, MXRA7, MYC, MYDGF, MYH9, MYO1E, MZT2A, MZT2B, NAAA, NACA, NAMPT, NBAS, NBEAL1, NCAM1, NCOR1, NDFIP1, NDUFAF8, NDUFB5, NDUFB9, NDUFV2, NFATC2, NFE2L2, NFKB2, NFKBIA, NFKBID, NIBAN1, NICOL1, NME1, NME2, NME3, NONO, NOP58, NPM1, NR3C1, NR4A2, NSA2, NT5C, NTRK2, NUCKS1, OGA, OPTN, OXA1L, P4HB, PABPC1, PAG1, PAK2, PASK, PBX4, PCBP1, PDE4DIP, PERP, PGD, PHB1, PHLDA1, PHLDA2, PHTF2, PIK3AP1, PIM1, PIM2, PIM3, PLAAT4, PLAUR, PLEC, PNPLA2, POLD2, POLR1H, POLR2L, PPFIBP1, PPIA, PPIF, PPM1G, PPP1CA, PPP1CB, PPP1R16B, PPP1R18, PPP1R2, PPP3CA, PRDX1, PRDX4, PRELID1, PRF1, PRKACB, PRKAR1A, PRKCH, PRKX, PRMT1, PRNP, PRR13, PRRC2B, PRRC2C, PSIP1, PSMA1, PSMB10, PSMB6, PSME2, PSMF1, PTGS2, PTMS, PTP4A2, PTPRA, PTPRCAP, PYHIN1, QSOX1, RAB11FIP1, RAB5IF, RAC1, RAC2, RACK1, RALBP1, RAN, RASA2, RASAL3, RB1, RBM17, RBM3, RBM4, RBMS1, RBMX, RCBTB2, RCN2, RDH10, RELB, RGCC, RGS16, RGS9, RHOF, RHOH, RIN3, RIPOR2, RNF115, RNF187, RNPS1, ROMO1, RPL10, RPL10A, RPL12, RPL13, RPL13A, RPL14, RPL15, RPL17, RPL18, RPL18A, RPL19, RPL22L1, RPL23A, RPL24, RPL26, RPL27, RPL27A, RPL28, RPL29, RPL3, RPL30, RPL31, RPL32, RPL36A, RPL37, RPL37A, RPL4, RPL41, RPL5, RPL6, RPL7, RPL7A, RPL8, RPLP0, RPLP1, RPS10, RPS12, RPS15A, RPS16, RPS17, RPS18, RPS20, RPS23, RPS24, RPS25, RPS26, RPS27, RPS27L, RPS29, RPS3, RPS3A, RPS4X, RPS5, RPS6, RPS7, RPS8, RPS9, RPSA, RSL1D1, RTN4, RUNX2, RUNX3, S100A10, S100A11, S100A14, S100A2, S100A4, S100A6, S100A7, S100A8, S100A9, SAMSN1, SARAF, SCML4, SDC4, SDF2L1, SDF4, SEC61B, SEC62, SELENOM, SELENOS, SELL, SEPTIN1, SEPTIN6, SFMBT2, SFN, SH2D2A, SH3BGRL, SH3BGRL3, SH3GLB1, SHMT2, SHOC2, SIPA1L1, SIRAL2, SKAP1, SLA, SLC16A3, SLC1A4, SLC1A5, SLC25A3, SLC25A5, SLC25A6, SLC27A2, SLC39A6, SLC4A7, SLC5A3, SLC75A1, SLC7A5, SMAP1, SMCO4, SNRNP200, SNRPA, SNRPC, SNX3, SNX9, SOCS1, SOCS3, SOD1, SOD2, SPAG9, SPCS3, SPEN, SPNS1, SPOCK2, SPPL2A, SPRY1, SQLE, SRGAP2, SRRM1, SRRM2, SRSF4, SRSF7, STK17B, SUN2, SUSD6, SYNGR2, SYTL2, SYTL3, TBC1D20, TC2N, TCEA1, TCF25, TCF7, TCP1, TCTN3, TESC, TGFBR2, TIGIT, TIMP1, TKT, TLN1, TM9SF3, TMA7, TMED10, TMEM160, TMEM200A, TMEM243, TMOD3, TMX4, TNF, TNFAIP8, TNFRSF18, TNFSF10, TNFSF11, TNFSF9, TNKS2, TOMM22, TOX, TPM4, TSC22D3, TSEN54, TSHZ2, TUBA1A, TUBA1B, TUBA4A, TUBB, TUFM, TXN, TXNIP, TYMP, UBB, UBE2B, UBE2F, UBE2I, UBE2L6, UBXN4, UQCR11, UQCRC2, UXT, VDAC3, VPS26A, VPS37B, WAS, WDFY2, XRCC6, YWHAH, YY1, ZFP36, ZFP36L2, ZMIZ1, ZNF331, ZNF395, ZNG1E, ZYX
